Paper: PMC6082736
Gene lists read by software from the paper's tables and supplementary files (Rummagene). Names were converted to human gene symbols, whatever the organism studied; row order is not kept.

Column: v1.xml-Table_2-Gene
Genes (6): PLXNA4 LHX1 FGF14 ATP6V1G2 NR4A2 DCX
